Source: Rummagene, which extracts columns of genes from supplementary tables. Genes are given as human symbols even where the study used another organism, and not in the table's order.

Genes (11): COL1A1, COL1A2, COL3A1, COL4A1, COL4A2, COL5A1, COL5A2, COL5A3, COL6A1, COL6A2, COL6A3
Column: 41467_2020_18298_MOESM4_ESM.xlsx-Fig_7d-f-Marker1; 41467_2020_18298_MOESM4_ESM.xlsx-Supplementary_Fig_11c-Marker1

Genes (15): CD274, CD69, CD8A, CXCL10, CXCL9, HAVCR2, IFNG, IL10, IL1A, IL2, IL6, LAG3, LAIR1, TBX21, TNF
Column: 41467_2020_18298_MOESM4_ESM.xlsx-Fig_7d-f-Marker2; 41467_2020_18298_MOESM4_ESM.xlsx-Supplementary_Fig_11c-Marker2

Genes (13): COL1A1, COL1A2, COL3A1, COL4A1, COL4A2, COL5A1, COL5A2, COL5A3, COL6A1, COL6A2, COL6A3, HAVCR2, LAIR1
Column: 41467_2020_18298_MOESM4_ESM.xlsx-Fig_8b-Unnamed_0; 41467_2020_18298_MOESM4_ESM.xlsx-Fig_8b-Probe

Paper: PMC7481212
